Paper: PMC7493416
Source: Rummagene, which extracts columns of genes from supplementary tables. Genes are given as human symbols even where the study used another organism, and not in the table's order.

Column: sc9b00470.nxml--Unnamed_0
Caption: we evaluated the solubility profiles for a range of organic substrates (Figure 5 and **Table 1**)  Constants Obtained for the Linear Regression Analysis of the Solubility DataconstantsK1K2K3K4K5K6K7
Genes (5): KRT1, KRT3, KRT4, KRT5, KRT7
